Paper: PMC7249855 (part 2 of 3)
Gene lists read by software from the paper's tables and supplementary files (Rummagene). Names were converted to human gene symbols, whatever the organism studied; row order is not kept.

Column: Data_Sheet_1.xlsx-Supplementary_table_1-Unnamed_1
Caption: platform (GPL22286). A univariate survival analysis was performed, and we identified 2,438 OS-related genes (**Supplementary Table 1**)  Click here for additional data file
Genes (2041): ATP2A2, SH2D2A, TTC19, TRIM29, CSAD, SMS, PAX3, KLHL35, P2RY1, FSTL5, MRPL35, IRGC, ATXN10, GNGT2, C6orf141, SPNS3, PTPRK, PPP1R36, KRTAP5-4, PLCXD1, GANC, SPMIP11, TSLIG3A, DPP10, CATSPER4, ACTR3B, ATAD3B, PGCKA1, ZNF514, ICAM3, NBL1, PRRG2, KRABD5, TM9SF3, RAB34, CLMB, RAB40C, HTR3B, TACO1, CTBP1, FAM81A, HS6ST1, NPTX1, CYTIP, BOC, CASP3, PARP16, NUDC, ZRANB1, ENTPD5, CHRNA9, RECK, PYURF, ORAI2, MBOAT2, USF1, MAP3K4, CRY1, STK32A, ZNF385C, POLR2J, M6PR, TMEM150A, RCBTB2, SPMIP7, FOXO4, SPDYA, SERPINA9, MFN2, ERAP1, ZNF676, TRUB1, MCRIP1, FSIP2, RNPEP, LIAS, PIWIL3, UAP1, CNOT11, ZNF224, ST7L, KLK3, CHMP2B, MFNG, KRTAP19-4, FBN1, CLCN4, KRTAP5-1, TEX55, RGL1, PHF23, PPM1G, PRF1, RNPEPL1, AMOTL2, UQCC2, DENND11, FUBP1, CAPN1, KANSL2, GHRL, RWDD2B, CEBPZ, GSDMC, POLG, RANGRF, SGPL1, ARAP3, NME5, OR2B6, PRPF8, WDR62, PKM, HAX1, RESF1, FAM133A, ARSA, HOXB3, SDE2, ZMYND15, RAB35, OTX2, DNTTIP1, ACAA1, SEPHS2, PTP4A2, RPF1, LBR, LRRN1, MEGF11, TFEC, OAT, CS, TBCK, KIF5B, MAPK10, SOAT2, MAD2L1BP, EPS8, SLC33A1, SYTL4, PDHX, TUBG2, ATP6V1H, SRSF8, PHLDB2, MYBBP1A, DNAJC5, CST5, WWC2, PRELID3A, NME3, ABCD4, RNF114, SCD5, LBX1, AP5B1, GABRD, SNW1, ZNF775, PROK1, FANCE, UGT2B15, KRTAP13-2, GCG, TSC1, MACIR, SOX11, GRIP1, DEDD, VAV2, PTCH1, TAF5L, SLC30A3, HOMEZ, AMER3, ZNF556, MEGF6, MRPL40, PICALM, ALK, C14orf39, EBNA1BP2, PEX11A, CTDNEP1, PPP1R15B, PRC1, NPY, SPINK7, HRAS, RASSF3, PNLIPRP1, GXYLT1, POLE, OR10J5, CDPF1, OR5B3, ANKRD46, UQCRC1, CYRIB, PSPH, CYP4B1, RIC3, SMR3B, CNKSR3, CDX4, ZCCHC10, ARPC5, ADGRD1, NFATC1, ZNF75D, SPRR2A, MCF2L, PPARA, QSER1, AK3, CCNL1, CD47, BCCIP, IL5, CCNY, H2BC1, ACTR5, SPDYE5, BOD1L2, THAP9, APH1A, NAGK, MYLK4, CYBA, SMAD9, SHMT2, MARCHF4, SMG6, TMEM72, MAP7, PIAS2, ZNF24, KCTD14, B4GALNT2, BLM, TRAPPC1, C1QTNF4, REX1BD, OVOL1, CLDN17, LENG1, KCNN1, HBM, SLC9A9, ZNF674, YARS1, PPTC7, COX7A1, CFL2, MAPKAP1, YWHAE, PMCH, PHYKPL, GPER1, H2BC14, SLC29A4, SLFN11, POP7, GKN1, CDH11, C1orf35, SPATA9, GBP2, RAB3GAP2, GPS1, TRAPPC6A, CGNL1, FASTKD3, MOSPD2, CEBPE, TFR2, NR3C1, LTA4H, MPDU1, ELP5, SEC22A, PMEL, DECR1, ZNF541, COL6A5, RAB9A, TEAD2, DNAJC15, CAMK2A, TBPL1, E2F2, ZNF43, BZW1, SH2B1, PSEN2, ZNF335, COL6A1, ATP4A, H1-1, CLMN, EIF2B1, GNG5, FCAMR, LPGAT1, ENDOG, HSF4, C1QBP, PRRX1, R3HDM2, HEBP1, ZNF473, MCRS1, REC114, FES, TCTN3, TIMM29, ATE1, TYW1, H1-4, LDLRAD2, PSMD6, POLR3A, ADPRH, GSTA4, SEC24D, SLFN12L, ABCC12, TBC1D22B, SLCO2A1, PIP, AOPEP, SHH, YIPF7, ALS2CL, NUDT6, KRT13, KARS1, DGKA, CREB3, PDE2A, SCN8A, DGLUCY, ABL2, IL27RA, PP2D1, USP15, NPTN, HPGD, PLA2G4E, OTUD3, CELF5, UBE2O, ZZEF1, CDH8, RBP3, PRDM12, CACNA1A, ZBBX, DHX33, AKAP6, ZBED4, CHST8, PLCE1, BOP1, GPD1L, C5, C1QL3, CPEB1, ZDHHC6, ALLC, SHD, H1-5, GJA8, MEST, CLDN8, IFT27, RPGRIP1L, CCDC88B, XAGE3, SSX2IP, C15orf61, TMEM245, ZNF398, ANKRD55, CSDC2, JMJD6, MRPL18, GPBAR1, KCNK7, TRIM71, TRPV6, HRH2, HOXB13, USP3, PPP4C, KLK6, ZNF569, CIB2, GOLGA6L2, RPS19BP1, DCP1B, PODXL, CGAS, APPL2, TBC1D8, EEA1, CCDC136, MBD5, AGPAT5, CD59, LPAR5, KCTD17, C8orf33, RECQL4, SLC49A3, APLN, ZFTRAF1, SPATA25, MRPL20, RIBC2, SV2B, NUP205, PCDHB10, ANKK1, DAOA, DISC1, ZNF429, PCYT2, WDR37, ERI3, ZFP2, APLP1, KLF8, TXNDC8, F8, ANO2, ATF7IP, EPGN, SASH1, SCML4, COL18A1, LRRN4CL, SLC25A11, ARHGAP9, IL17RB, XRCC2, ZNF804A, DRC11, HTR6, SLC2A11, KLHDC8A, TMEM252, DCAF8L2, FIGN, NCBP1, ORC4, CCDC137, RSRC2, CACYBP, SNX8, SIRT6, EIF2B3, PDE6G, RNF10, TUBB4B, ADAMTS15, U2AF2, MMP8, AKAP4, KCTD8, ZNF771, DVL2, SHISA3, PLN, VPS53, TCF19, CDH12, PHC2, TSPAN9, N4BP2L1, PTPN9, OR52I2, VSIG10L, VEZF1, POPDC1, DDX55, ART3, PTRH2, ALPL, CYP26A1, B3GNT2, CCDC81, GLIS2, ZMYM2, CHTOP, IDO2, ZNF133, DIPK1C, NKX2-6, ZFAND3, MMP14, GALNT15, GDF6, CNTNAP5, ZNF33A, SAT2, ZNF792, HSD17B7, S100A16, HECW1, GEM, CELF2, GGCT, DENND4A, CA11, PSORS1C1, MYLIP, FSCN2, EGF, C1orf216, TMEM54, RSL24D1, ELOA, TECPR1, PNMA2, TAS2R5, CSPP1, ACR, PALS1, LAMA3, SOSTDC1, SERPIND1, SLC25A52, CA2, ZNF106, ZNF646, TMEM130, AKAP7, RASL10A, CEP89, ARB2A, IER5L, YEATS4, KCNAB3, PITX3, RAB7B, GORASP2, APP, AP1G2, HUNK, GHSR, ZNF232, KRTAP19-6, MTFR1, UFSP2, P2RX6, RDX, CACNB2, AMT, YY1AP1, MAN1A2, TNIK, CNOT2, LAMB3, POTED, OPRL1, FOXN3, TEX15, NOP9, XPO5, UBE3C, LENEP, ATP5F1B, ESPNL, NRG3, SLC16A6, RRM2, FOXL2, BRPF1, SMYD4, ARFGAP2, MORN4, PLCB3, NSUN3, NRBF2, ZBTB24, JAZF1, CCNT1, RABAC1, FAM81B, ZNF707, STXBP5L, KCNK15, FBXO41, DZIP1, TMEM255A, SMCR8, TACC2, LCN8, FLT3, PITRM1, POLN, BAHD1, DERL2, PSMC5, CACNB1, PEG10, NR0B1, CXCL16, DPH1, KCNH4, FGF14, RPL37, ABLIM2, GPR156, SH2D3C, DHCR24, NPR2, POTEC, MR1, MAGI3, RNASE1, NOCT, MVB12B, QRICH1, PSMG3, NET1, NIPSNAP1, PRKAR2A, GJD2, DYRK2, TPH2, TEKT3, COX7B2, MAX, SMARCA4, TINAG, HERPUD1, KDM4A, CCND2, RSPO4, GLOD4, SLC52A1, COLGALT2, SECISBP2, CHST14, RASGRP4, RBP5, NOS1AP, UBALD2, FGFR1, TMEM106B, GATA3, GLA, RORC, SALL3, COL6A2, ZNF200, HIRIP3, PLXNA3, NHLRC1, CAMKK1, REEP2, PHLDB3, C2orf81, ZNF703, FBXO4, MKLN1, ADO, HEATR6, MYCT1, HCFC2, ARL5A, SESN2, OSM, TAPT1, XBP1, C18orf21, GALNT16, CDO1, SLC16A7, MRPL14, ERCC3, ELFN1, SBNO1, RBFOX1, RAF1, B4GALT1, TSPAN8, ZCCHC8, PTPRN, CLDN20, SLC35A2, SRSF2, P3H4, NOL11, FRMPD4, NEURL1, TSNAXIP1, THAP3, DCTN2, TESK2, SEZ6, AQP3, ISL2, HID1, ACOX2, TMEM107, PLCB2, RPS6KL1, NUP85, PCOLCE, CNTD1, TP53, BAIAP2L2, BOK, FCHSD1, NAA38, LYSMD1, MINK1, TEX101, PGA5, CCNA2, TRIM58, COLEC12, OPRK1, CALD1, OTOF, SGCZ, METTL27, TBCE, FBXW10, MAK, SLC41A2, RHAG, TPRN, ARIH2, MKRN1, OR1D2, AMPD2, PDE6H, NFE2L1, GRK1, ANKRD27, PZP, LIN54, STX8, STX2, TTR, XKR5, CHAC1, CDYL, NMRAL1, MICU3, PPP2R5D, ADCYAP1, SAGE1, MAF, CDH6, HPCA, NTRK3, ELF1, FKTN, HAL, KCTD21, TMEM190, UNC80, PCSK2, GARIN1B, PCDH15, ACAP1, MRPL52, CDK8, YEATS2, PHRF1, TSC22D3, C16orf78, ISG15, FAM135B, EIF2AK3, CLCA4, ZFYVE16, TNFRSF10A, MED16, SLC38A6, KRTAP7-1, RP1, RAMP2, MAFK, C10orf120, FLYWCH2, GYG2, CCDC17, MED31, PRELID3B, VIRMA, LOXL3, HLA-DRB5, IRF4, CNOT6, MPV17, PYGO2, LIPG, LMNB1, NKAPL, KCTD9, RLN2, WBP11, ARL9, STARD7, TAF1L, KLF10, ABR, EXT1, PCED1A, IGDCC3, TASOR, RP1L1, TTYH3, VPREB3, POPDC3, IL31, RBM15B, CSN3, CCDC175, LZTS1, ADARB1, SLC5A2, SDHAF3, REV1, PCDHB13, CRIP1, SLC35F2, IFNA13, CALHM3, TANGO6, DCP2, ANAPC11, ACAA2, SART1, ZSWIM6, TTLL1, CEP85, HNRNPF, ZNF431, GNPTG, B4GALT3, BRMS1L, SMIM20, FKBP4, DMBX1, USP12, MZT2B, GOLPH3L, DYNLRB2, FBXO40, DELE1, NDST3, STAMBPL1, CPXM1, GLCE, CRK, EIF1B, CLSPN, GEN1, RHCG, RNF169, PTPN1, CARS1, DOK1, TLE5, CLPB, RBSN, ATP2B3, TMEM41B, ARHGEF25, TRAPPC2L, ARPC4, SEMA3C, EZR, VEGFA, BNIP1, ZMYM4, APLF, KIAA0753, CCDC167, PRSS12, MYL1, FEZF2, FAM180A, PCGF1, CCDC121, PAK3, RASGRP3, TCAF1, GAS2L1, FBLIM1, ARL13A, OMG, MCF2, PLG, PUSL1, PRPF19, LRRC49, GPC3, IL19, ATXN7L3, TLE1, VSTM2A, ZNRF2, CFAP70, NOC4L, CAPN5, ECH1, TOX4, COA6, KBTBD8, CFP, HSPA8, HECTD3, SACK1E, SLC13A2, CHD4, MC4R, HMGCR, NFKBID, DACH2, NAP1L5, COL13A1, PATJ, FGFBP1, SAMD14, EIPR1, DHRS12, PPP6R1, EIF5A2, FSD1, GPATCH11, C19orf12, KRT4, SGMS1, EFNB3, KLHL15, DAP, ARGFX, CHST7, NAB1, MLEC, PSMB2, ILF2, UBQLN1, H4C13, C4orf46, DENND1B, CYFIP2, RADX, SYNE3, SETD3, IFT74, NTSR1, CLEC11A, SPZ1, SFT2D3, PRDX3, RBCK1, NAV3, SRSF10, RAD54L2, NHLRC2, SH3GLB1, AGMAT, TMEM45A, ERVMER34-1, KAT8, AMH, MTERF2, FAF1, SLC7A7, AIPL1, CXCL17, MAP3K12, SERF2, TOR2A, GARIN2, MIGA1, SASS6, CDK15, TMEM98, REEP5, TMEM38A, UEVLD, EXOSC10, SOCS7, F2RL3, HK3, ADAMTS3, SEMA3D, ZNF479, CEMIP, KIFC3, CA1, KRT18, EYA1, MCU, ADGRF3, OCM, KSR2, GID4, ACKR5, FCHSD2, PRIMA1, HS6ST3, GALNT11, KASH5, WDR41, TRO, GSTM4, DRC4, GEMIN4, TRPM3, LRIG2, ANTXR1, ABT1, LRTM2, P4HB, TPTE2, USP22, EFCAB13, CELA2B, COX20, BDH1, ADGRG5, GCM2, YWHAH, SNUPN, CIMIP2C, MT4, PTPRF, MCAM, EPS15L1, LYSMD3, ZSCAN2, BPNT1, PRDM9, CCDC196, ZNF784, NUDT16, TRIP4, TBC1D23, PIGL, STIP1, CT83, ADAR, ZNF594, USP45, C1QTNF2, TOMM7, PUF60, DIPK1A, GRIN2C, TTLL2, PHLPP1, KIAA0825, NUBP2, TMEM120B, SHMT1, LSMEM2, IP6K1, CECR2, SART3, NR2C1, MAP6, SAP30BP, SUGCT, ZNF114, IL16, ANKRD40, NDUFB9, BEND7, MYBL2, USP21, CCDC22, WAC, CUBN, DLG5, PLXNB3, UPK2, KRTAP21-1, WDR81, DMXL2, TMEM134, ILF3, GIPC1, WDSUB1, CENATAC, IGF2, KIF5A, ATG2B, GLRX2, ABCD2, PPFIA4, MIXL1, CTSO, PELP1, SCAPER, ZUP1, COG2, DUSP28, SLC27A5, GABRR1, WWC1, SUPT3H, DCAF11, AKIRIN1, TVP23B, TCEA2, PIM1, ABCG5, OBSL1, TCF20, MPDZ, NSMCE4A, SLC13A3, KBTBD2, SMO, SLC38A8, LCOR, FURIN, SULT1A2, AMDHD1, SCO1, CCDC12, CSTF2, C1orf50, ATG12, EEF2K, EDA2R, MDFIC, ZSCAN21, HOXA13, LIN28B, LRRC10, KCNK1, PABPC1L, CYP2C9, LMO1, RBBP9, YJU2, SLC8B1, ITFG2, STRAP, HES1, PHLDB1, KIF18B, TIMM9, CNNM4, COMMD5, ITGB1BP1, SH3YL1, SLC30A1, MKRN2, OXR1, C11orf42, ARPP21, DMBT1, IGSF8, LRP1, WBP1L, ZNF524, NDUFB2, TCEANC, RARRES1, CUL2, H1-2, MAB21L2, FUT8, PODNL1, CTNS, TGFBR3, ZNF71, USP34, TIPARP, GABRG2, FKBP14, NDNF, SATB2, ARIH1, WRAP53, OR9G4, KIF1C, NLGN2, GALNT9, CMIP, C16orf89, KIAA1191, VCPIP1, BNC2, GLIS1, NMI, HELZ, PFDN6, COPS5, RGN, CFHR5, UBE2J2, TFIP11, TBCC, NCK2, SNRNP200, SPOUT1, KIAA1755, DEFB128, SPRTN, SPATA6, FOXM1, CUL1, COA4, CNTNAP1, PAPOLG, OR2H2, ALCAM, CCNJL, CD69, CIPC, MON1A, HSP90AA1, TIMM22, GPKOW, RNASEH2C, SMG1, BIRC6, H2BC17, BPIFB1, PLD2, TCIRG1, DACT1, ETHE1, ELOVL1, DCC, KRTAP19-8, SFMBT2, COX7A2, APC2, PLCD4, NKD2, SMPD3, UPK3A, TCERG1L, NUDCD2, XKR6, ZFP3, NEB, STK31, IGHMBP2, WWP1, ZCCHC12, AMZ2, GLDC, FOXP4, BCOR, DYDC2, SLC27A3, TRIM47, HFE, IRF2BPL, SLC16A13, XAGE5, CCDC122, CPB2, ZNF362, OR4F6, ZNF717, HGS, FABP3, TIMM10, INA, IFIT2, BCL3, GPSM2, SPRR1A, GSTM5, IQCC, CHSY3, FAM24A, DNMT1, ATP5MC1, ATXN2, UBR5, MAGEA11, NCBP3, UQCRQ, SEC14L1, SRR, ZNF230, TSGA13, CACNA1D, GALR1, NLRC5, C5orf52, SHROOM1, RNF145, DRC3, GPR152, TMEM160, EFEMP2, ACOT1, CDCA8, FAM13C, SPPL2B, TTC3, CPPED1, SRSF3, CABP7, IGF1R, CEP162, GNMT, ENO3, ZNF614, DHH, MTNAP1, MYOZ3, SMCO4, MRM3, LRRC34, CCDC158, SNAP47, MED19, NHERF1, DPYSL2, TMEM234, DZIP1L, ZNF586, NXPH4, EYS, SPANXN3, MRGBP, REL, CORO2B, CSRNP3, DIPK1B, BRMS1, COMP, SMC6, MAPK1, TM4SF4, GOLGA7B, DUS3L, SYT14, LRP2BP, KLHL20, NOL3, PRRG4, QTGAL, AKT3, RTN1, ELOA2, MARVELD1, ACTB, RCVRN, MUC21, H3C6, XYLB, CTC1, ADRA2A, MLH3, AIM2, USP32, RNASE7, FOXG1, NINJ2, NFS1, AREL1, PAPPA2, TTC27, RRAGD, B3GNT4, ALKBH3, EXO1, TAF4, GLI2, IGFBP6, TOPAZ1, TMEM50B, SFXN2, PIGV, MAGEL2, FAM168B, CYB5D2, POLR2K, FOXO3, RNF167, NAALAD2, PDPR, TTC38, DNAJC4, LSM10, SPOCK3, NFYA, GLB1L, CTRB2, NAA25, ATP5F1E, ALOX12B, STK11IP, ALYREF, HLA-F, NFU1, BTN3A1, ZCCHC13, PIANP, CMAS, ZNF85, CHDH, TRIM17, CCDC9, PEX5, TECTB, CBX1, ETFB, RBM10, SLFN14, MCRIP2, AXIN2, CLEC2D, HIPK4, ZDHHC13, TRIM15, ANKLE2, ARID3C, PRRT2, PAQR8, AMELX, TRPM5, PCYT1B, CDC42, RAP2B, ITGA7, ZKSCAN2, LEO1, FSTL4, SAMD9, ASB12, TG, BMP6, CCDC125, USP43, IDI2, CCR10, TM4SF5, BHLHE40, MTMR8, PHTF1, OPN1SW, PRRT3, PWWP3B, CA3, KIF21B, TOX3, ADAM11, DAAM2, FHAD1, ETFA, WDR13, OR4C46, CDC42SE1, LIN7A, ATPSCKMT, OR52J3, TACC3, EDIL3, SUFU, MTHFD2L, CUEDC1, FAIM2, ENTPD8, DMD, SLC12A7, PNMT, RETREG3, EXOC8, MINDY1, KCTD1, EPSTI1, ZBTB35, ZBED5, TPST2, SSR1, KAT2B, RIOX1, AP1B1, ACBD5, RPL26L1, DOCK11, PSPN, ALKBH7, MUCL1, ASAP3, APOA4, TAF1, PITPNM2, MACROH2A1, MEF2D, ZCWPW1, CASP2, CLHC1, RBMX2, ZNF329, POLR3G, OSBPL6, SLC22A23, OSR1, ADH6, ODC1, TGS1, HSD11B2, GTF2F1, LLGL1, TMEM88, GUCY1A2, GGA3, RBKS, NBPF3, NIM1K, PLXNB2, CDV3, TC2N, SLC10A2, PRODH, NMNAT2, LGALS12, MED11, GPR161, SNIP1, ARHGAP36, OR2J2, KCTD11, ANGPTL8, FOXR1, H2BC3, USP6NL, EMILIN3, PTOV1, PKDCC, CYGB, OR6Y1, GFER, NKPD1, ALDH3A1, ZKSCAN7, ADPRM, RAB6A, HMG20A, HSPA4, PAK1IP1, C9orf50, PBLD, FGFR4, TFCP2, ZNF521, ADGRL4, PLAAT3, SLC16A4, SV2A, RBBP4, NRP1, LRRC8E, LDLRAP1, RAD54B, ATP7B, ERCC1, CDH9, RPA1, FASLG, KRTAP5-3, GMIP, ARHGEF17, SYNCRIP, TDRD9, SNRPC, FSCB, HP1BP3, DDIT3, ACP3, DRG1, TIGAR, AASS, CA12, PDCD11, ATAD2, ZBTB1, ZBTB17, N4BP2, LRRN3, RBM48, GNB1, ZNF469, DCTPP1, ADORA3, IARS1, MYH10, ZBED8, CA6, PCDHB9, ATG4D, PQBP1, OR10S1, MGAT4B, FZD6, PCDHB3, NUDCD1, NKAIN3, CCNB1IP1, EZH2, MCEMP1, OR51L1, NDUFB6, SEMA3A, SLC39A7, PLEKHH1, TCN2, VAPB, UQCR10, COX10, NEK4, RAMP1, ZNF287, MYO1H, ACOT9, LFNG, EIF2D, INTS6, ZBTB2, AKAP8L, SARDH, KCTD19, C17orf58, LRRC59, CCNF, DSP, NCBP2AS2, YBX2, ENTPD6, RCAN3, SNX32, EIF4ENIF1, ACTC1, IL31RA, NUFIP1, TMEM121, TOE1, PPP1R1C, KCNMB4, CDH5, ASB10, EFNB1, TSR1, PPIL1, HOXB2, UBE2C, IL17RA, HNRNPCL1, HLCS, PTGES3, SLC14A2, IFNK, PFAS, RPN1, P2RX1, RHOB, RGS19, CFAP47, SAV1, FAM204A, HAUS2, ATP1A3, KRR1, UBL5, NOP14, DEFB124, ARMC9, NOAZFP, POU4F1, KRTAP19-5, SSRP1, DMC1, ADA2, GOLM2, GPHN, HSDL1, MCCC2, FYB2, H4C1, OCM2, ATG4A, VWA5A, HS2ST1, ABHD10, NDEL1, RHEB, SSBP4, KMO, ANKFY1, TDP1, BRAP, PIGF, HES6, LRRC8A, CYP2B6, OTUD1, ACOT4, TBC1D30, HOMER2, ZBTB22, RANBP17, COA7, GON4L, NRF1, SLC9A5, RNF112, COIL, UNCX, MORN5, ZNF843, POLR2D, FAM9A, ACAT2, KAT6A, FRMPD3, ESRRA, SVOP, PRR23B, ANGPTL3, ZMYND11, WTAP, TRMT10B, DNAJC27, RGP1, PTPRN2, YIPF1, THSD7A, LRRC58, VPS26B, ARRDC4, ATP5MJ, ZC3H12C, STKLD1, ACP6, DNAH2, CA14, MAN2B2, SFR1, JCHAIN, ZNF592, DBP, SPATA6L, PAQR3, CLP1, HERC5, PRPF3, B3GAT2, ADAMTS4, FIBP, WRAP73, LIG1, THNSL2, USP53, UBC, MPHOSPH9, PLXDC2, RPL15, KIFC1, CEP250, STMN3, MGST2, FCHO2, CARD8, RPL39L, ERO1B, PROM1, MED8, UBE2G1, CD72, POLA1, ASB5, TUSC3, GLB1L3, ATXN7, SLC5A6, ZDHHC7, KIF13B, PTGES, FAM114A1, PPP2R1B, NXPH3, C12orf43, SLC2A3, PLAG1, CTNNA3, SBDS, ACOT8, USP2, DCAF15, KLHDC7A, C20orf96, NECTIN1, ITPKA, CPE, C4BPA, ABCC4, SELENOW, UBE2M, OTULIN, CLN3, NYAP2, SLC28A3, MRPL43, PCDHB14, PIAS4, OR13C5, ARSD, DGAT2, ATXN7L3B, ALG2, SPINT1, BPHL, ASCL4, TRDMT1, FAM167A, MLX, GRIN2D, MTFR2, ZC3H3, TAF5, CLDN11, CKB, SPINDOC, LUZP4, THNSL1, POU2F3, ADAMTS13, KRTAP20-1, EDAR, TMCC3, AMPH, POU6F2, TMEM154, HOXC4, DDO, GXYLT2, PPP1R7, AGAP2, EXPH5, ATPAF2, B4GALT2, ATAT1, OR10G9, GALNT1, CPVL, RIPPLY3, CREM, IDH3A, BSPH1, ALG12, SMARCD1, PEMT, SPINK4, LYLDT1, AGO3, PNN, CYB5R1, TAF3, RPS6KA5, IL18BP, EMID1, MMRN1, PLPP6, HCRT, MAMLD1, H4C4, AQP7, CHORDC1, PITPNA, TOMM20L, ITGBL1, THAP1, CD247, MRS2, PHEX, CHFR, GALNT6, MIDN, PLXDC1, FAHD1, PHF20L1, ADGRF4, IFNGR1, SLC2A7, ABCC8, RAP2C, RBM47, LARP1B, CNNM2, FBXL7, WNT5B, DNMT3A, ACIN1, SHISA7, MAP3K3, IL17RC, NODAL, GAL3ST3, HMGXB4, TRANK1, MTURN, COQ7, GPR37, KRTAP5-2, B3GALT6, ASH1L, ADRB2, YWHAG, HLX, VPS51, RPGR, DOC2B, ARPC1A, PCDH10, RAB3B, ABHD3, ARRB2, HHIPL1, EIF4A3, SLC9B2, KCNF1, PSMC3, HACD3, TP53I11, TRAPPC3L, RSPH3, FBXO16, DCD, NOL7, NCKAP5, VPS13A, PLPP5, CALB1, USPL1, PLEKHF2, SERPINA11, TTK, FZD2, ARHGAP40, ZDHHC1, ACSL3, ZNF233, NEK8, PLEC, ATP2A1, PDAP1, SLC7A4, EPB41L2, THAP4, OTP, CRIM1, STARD4, OR4D9, FAM221A, DOK4, RPN2, DSE, GAS6, CTPS1, NEO1, ADAM18, LRP11, NUP88, SLC30A2, TEP1, CCNI2, RPAIN, RAD51B, C19orf67, CEND1, FAM227B, SLC4A8, ABHD5, LONRF2, ARID2, C7orf33, FBXO30, KLC2, PAFAH1B1, FZD7, TOMM22, CMA1, UBE2R2, FZD5, TEKT1, RPH3AL, GALE, NPR3, COL10A1, RILPL2, CASQ2, GOLGA3, MIS12, BANF2, KRT38, PRLH, MDM2, ARF1, TLCD3A, MAN2A1, SHBG, MYBPC1, LYPD1, ST3GAL2, SRPK3, TGOLN2, CNN1, LRRC75B, ACADVL, VSX1, H2BC21, AGRP, EPHA10, SIGLEC8, SLFN5, USP51, DCAF4L1, TLR5, CXADR, DSC1, CCDC148, TP73, SIGLEC12, DPH7, TBC1D9B, LCE5A, SCEL

Column: Data_Sheet_1.xlsx-Supplementary_table_4-Supplementary_table_4_STRING_protein-protein_interation_PPI_anlaysis_results
Caption: platform (GPL22286). A univariate survival analysis was performed, and we identified 2,438 OS-related genes (**Supplementary Table 1**)  Click here for additional data file
Genes (153): WIF1, SLC1A7, TNC, GLI2, PAX6, ANO2, SLC22A23, DMD, AFF3, DACT1, RNF43, BAMBI, CHRM4, PTPRK, PRLR, ST6GAL2, DIRAS2, H4C4, EMX2, KCNB2, TENM2, CPNE9, ADGRG1, FRRS1L, CNTNAP5, TMEM130, TFAP2A, DISC1, ALK, CACNA1D, ZIC4, NAALAD2, CALB1, PDGFC, ADAM12, PDE6H, EML1, KCNJ6, PROM1, TGFA, ZFHX4, GRIN2A, GAD1, ABCC8, LIN28B, SEMA6A, RTN1, PPP2R2B, CACNA1A, NKD1, SOX9, NRL, RAB34, ROBO3, RIPOR2, PAX3, ADAMTSL1, CNGA3, MAF, ACER2, FGF14, DSP, DCC, SLC4A8, H4C13, FGFR1, BOC, TNFRSF19, MAPK10, ADCYAP1, SGK1, RPH3A, SLC16A4, LMO3, SLC24A2, GABRG2, RCBTB2, PRL, LONRF2, SYT7, DKK2, SEMA3A, ASTN1, KCNIP1, TRPM3, FGF9, ARHGAP18, ZIC1, ITGA6, TTR, INHBB, ATCAY, SV2A, SHOX2, LEF1, KCNH5, PLXNC1, KIF5A, TNFRSF11B, TMEM132C, FKBP5, DRC11, PSTPIP2, GABRE, TMEM98, FBXL7, SORBS2, CDH12, EDIL3, NAV2, RUNX2, VSTM2A, ARPP21, KCNQ5, ENC1, TRANK1, PIWIL2, COLGALT2, FAIM2, RASGRF2, ELAVL3, NTRK3, PGM5, STXBP5L, FSTL5, KHDRBS2, PDE11A, TBC1D30, ZNF804B, ADGRG6, SV2B, NRN1, PDE6G, AMHR2, CNTN6, PLCB1, FEZF2, HCAR1, USH2A, CKB, SLC17A6, MAK, FOXG1, MAB21L2, LIN7A, DOK6, EYS, CACNA2D1, SLITRK1, TRIM58, TBR1, B3GALT1, ZNF521

Column: Data_Sheet_1.xlsx-Supplementary_table_4-Unnamed_1
Caption: platform (GPL22286). A univariate survival analysis was performed, and we identified 2,438 OS-related genes (**Supplementary Table 1**)  Click here for additional data file
Genes (145): PLD2, SV2B, CACNA1A, TMEM51, PAPPA2, PPFIA4, MCF2L2, MAOA, AFF3, CA14, RPH3A, RUNX2, SGK1, SLC16A4, UBASH3B, USH2A, ADAM12, FKBP10, PAX6, KHDRBS2, ELAVL3, SMPD3, GABRA5, RTN1, EML1, ZIC1, LMO3, TNC, ACTC1, OR2W3, CALB1, PLCB1, NALCN, SYT7, AMHR2, ATCAY, FGF9, CACNA2D1, PPP2R2B, IMPG2, ANO2, PCSK2, SLITRK6, RBP1, PLXNC1, ALK, PDE6H, PTPRK, FGFR1, PDE11A, DKK2, TFAP2A, ASB13, B3GALT1, BMP4, SLC17A6, CACNA1D, VSTM2A, GLI2, RASGRF2, FOXG1, HCAR1, CNGA3, KCNQ5, TRIP10, CPNE9, TMCC3, AKAP6, PALMD, CNTNAP5, LONRF2, PAX3, SOX9, GAD1, CFAP54, FAIM2, SLITRK1, H4C4, DMD, ART3, SV2A, ITGA6, ABCC8, HECW1, CACNG3, EDIL3, PDE6G, ZNF804A, CLYBL, TBR1, MAB21L2, C5, FGF14, NPR3, ITGA9, TNFRSF11B, WIF1, GSG1, DOK5, STXBP5L, EMX2, KCNJ2, KIF5A, DIRAS2, GABRE, MAK, ROBO3, SEMA3A, NTRK3, ZNF804B, TMEM130, CHRM4, GNAT1, IGLON5, ZNF521, LIN28B, NME5, NEFM, ASTN1, DKK4, DISC1, GRIN2A, EPHA8, EYS, EXPH5, MTMR7, CMTM5, TGFA, TMEM244, LEF1, UNC13C, NKD1, MAF, MAPK10, SLC24A2, FEZF2, TENM3, PRL, ARHGAP18, KCNH5, H3C12, MAMDC2, SEMA6A, NPTX1, ACER2
